Source: Rummagene, which extracts columns of genes from supplementary tables. Genes are given as human symbols even where the study used another organism, and not in the table's order.

Genes (79): ABHD10, AGR2, AKR1C1, AKR1C2, AKR1C3, ARL4A, ASNS, AZGP1, B9D1, BOLA3, BRIX1, CCL20, CDC6, CDKN3, CENPV, CPVL, CSF3, CYCS, DDIT3, DNAJB11, DNAJB9, EPCAM, EPGN, EREG, FAM162A, GCH1, GCLC, GCLM, GJA1, GRAPL, HERPUD1, HMOX1, HSPA5, HSPA6, KBTBD8, LARP1B, LCP1, LSM5, LYAR, MAL2, MANF, MCTP1, MEST, MT1E, NIBAN1, NOP16, ODC1, ORC3, PBK, PDSS1, PHACTR3, PLIN2, PNO1, PNPT1, POLR3G, PREPL, PSAT1, PTX3, RIOX2, RPL22L1, S100P, SEMA3A, SFXN4, SLC30A1, SLC43A3, SLC7A11, SLFN11, SPANXB1, SRXN1, STAMBPL1, SYT15, THAP5, TMPRSS11E, TRIB3, TUBE1, UPP1, ZCCHC10, ZFAND1, ZNF518B
Column: Table_5.XLSX-stab5-Symbol
Caption: enrichment analysis of genes whose expression changed twofold or more from BEC0W to BEC20W (**Supplementary Table 5**)  List of genes up/down two fold or more in BEC20W compared to BEC0W and their log2 Fold Changes  Click here for additional data file

Genes (96): AHNAK2, APP, ARRDC4, C1R, C1S, CALB1, CALCOCO1, CASP14, CASTOR2, CAVIN1, CCDC80, CHRFAM7A, COL12A1, COL17A1, COL5A1, COL6A1, COL6A2, COL7A1, COXFA4L3, CTSH, DCN, DKK3, EFNA1, EPHB2, EPS8L2, FBXO32, FILIP1L, FN1, FOS, FOSB, GPRC5B, HEG1, HSPG2, INHBA, ITGB4, IVNS1ABP, JUNB, KANK4, KLHL24, KLHL4, KRT13, KRT14, KRT4, KRT72, KRT78, KRT79, LBH, LOXL4, LRP1, LRRN1, LTBP2, MEGF8, MIB2, MXD4, NDST1, NEDD9, NHERF2, NNMT, PBXIP1, PCDH7, PDPN, PDZK1, PHLDA3, PIK3IP1, POM121C, PORCN, POSTN, PPP2R2B, PRSS23, PTK7, PTMS, PTPRE, SERPINE1, SMARCD3, SOX4, SPDYE8, SPOCK1, SSH3, SUN2, TAPBPL, TGM2, TMEM40, TNFSF10, TP53INP1, TPM1, TPTE2, TRPA1, TSPAN2, TXNIP, VPS28, XRCC1, YPEL2, YPEL3, ZNF345, ZNF765, ZNF846
Column: Table_5.XLSX-stab5-Symbol_1

Genes (196): A2ML1, ACSF2, ACTG1, ACTN4, ADM, AKAP12, ANGPT1, APOE, ARHGAP24, ATF3, BAG3, BCHE, BLVRB, BTG1, C1R, CADPS2, CALCOCO1, CAPN1, CAPN12, CASTOR2, CCDC80, CCN1, CCN6, CDH3, CDK14, CFB, CHAD, CLDN1, CLU, CNTNAP4, COL12A1, CTSH, CYB5R1, CYBRD1, CYP2U1, DAB2IP, DBNDD2, DEDD2, DENND3, DHRS3, DKK1, DKK3, DNAJB1, DNAJB2, DSC3, EDN1, EFEMP1, ELF3, EPHA3, EPS8L2, FADS3, FAM3C, FAP, FBXO25, FBXO32, FGD4, FILIP1L, FLOT1, FN1, FOS, FOSB, FOXC1, FXYD3, GABARAPL1, GADD45A, GADD45B, GBP1, GLUL, GPRC5A, H1-0, HAL, HBP1, HEG1, HES1, HOXA5, HSD17B2, HSPA1A, HSPA1B, HSPA6, HSPB1, ID2, IFFO2, IGFBP3, IKZF2, IL2RG, ING4, IP6K2, ITGB4, ITGB8, ITPKC, JUNB, JUP, KIAA0513, KLC3, KLHL21, KLHL24, KLHL4, KRT13, KRT17, KRT7, KRT81, KRT86, LCP1, LDAF1, LIMCH1, LOX, LOXL4, LRP11, LRRK2, MATN2, MEGF8, MTUS1, MXD4, MXI1, NADSYN1, NEDD9, NHLH2, NNMT, NRCAM, NUCB1, NUPR1, PBXIP1, PCDH7, PDE10A, PDLIM1, PDZK1, PIK3IP1, PLEKHA1, POM121C, PPL, PPP1R15A, PPP2R2B, PPP4R3C, PROS1, PRRG4, PSCA, RDX, RIPK4, RND3, RNF103, RNF152, RNF217, ROBO1, RPL13A, SAMTOR, SERPINE1, SERPINH1, SERTAD1, SGK1, SLC16A4, SLC38A5, SLC44A5, SLC7A7, SLITRK1, SNCG, SORT1, SPANXA1, SPANXA2, SPANXC, SPANXD, STARD10, STARD5, SUN2, SYBU, SYT8, TACSTD2, TAGLN, TCP11L2, TMC4, TMEM25, TMT1A, TNFSF10, TOB1, TOP6BL, TP53INP1, TPM1, TPTE2, TRIM29, TSC22D3, TUFT1, TXNIP, UBE2E2, UBXN1, VAV3, VGLL3, YPEL2, YPEL3, ZFAND2A, ZNF17, ZNF350, ZNF431, ZNF585A, ZNF585B, ZNF655, ZNF714, ZNF875
Column: Table_4.XLSX-stab4-Symbol
Caption: to BEC40W, irrespective of their expression at BEC0W or BEC60W time points (listed in **Supplementary Table 4**)  List of genes up/down two fold or more in BEC40W compared to BEC20W and their log2 Fold Changes  Click here for additional data file

Genes (245): ABCA10, ABCC3, ACSL5, ADGRF1, ADGRG1, AGR2, AIMP2, AKR1B1, AMN1, ANGPTL4, ANLN, ANTXR2, ANXA10, ANXA6, ARHGAP11A, ARHGAP18, ARHGDIB, ARL4C, ATAD2, ATAD5, ATP2B1, B9D1, BDKRB2, BLM, BOLA3, BRCA1, BRCA2, BRIX1, BUB1B, C1GALT1, C1QBP, CALB1, CBX5, CDC45, CDC6, CDC7, CDCA7, CDK1, CDKN3, CENPE, CENPI, CENPK, CENPN, CENPU, CENPV, CEP15, CEP55, CLMN, CLSPN, COQ2, CPAP, CPVL, CSE1L, CSF3, CXCL8, DAPK1, DARS2, DAZ1, DAZ2, DAZ3, DAZ4, DCBLD2, DDX11, DDX3Y, DEPDC1, DHFR, DOCK10, DPYSL3, DSCC1, DTL, DUSP6, E2F7, ECT2, EIF1AY, EIF2B3, EMG1, EPB41L2, EPCAM, EPGN, ERCC6L, ESCO2, ETV5, EXO1, EXOSC8, FAM111A, FAM111B, FANCD2, FANCI, FARSB, FEN1, FEZ1, FGFBP1, FGFR1, FIGNL1, FIRRM, FSCN1, FSIP2, FST, GALC, GDA, GFPT2, GINS1, GINS2, GINS4, GJA1, GRAPL, GRB10, H1-5, H2AC14, H2AC16, H2AC17, H2AC7, H2AC8, H2BC5, H3C12, H3C4, H3C7, HELLS, HKDC1, HMGA2, IL7R, KIF15, KIF23, KNTC1, LARS1, LCTL, LMNB1, LPXN, LSM5, MAD2L1, MAGOHB, MAP1B, MCM10, MCM2, MCM3, MCM4, MCM6, MCM7, MCM8, MCTP1, MELK, MKI67, MMP1, MMS22L, MND1, MT2A, MYEOV, NAMPT, NAV3, NCAPD3, NCAPG, NCAPG2, NCAPH, NCEH1, NDC80, NFE2L3, NME1, NRP1, NRP2, NT5E, ODC1, ORC3, ORC6, PAICS, PBK, PDE4D, PDPN, PDSS1, PHACTR3, PLAT, PLAU, PLCE1, PLK4, PMS2, PNO1, PODXL, POLA2, POLR3G, PPP2R2C, PRIM1, PRIM2, PRKDC, PTX3, RAD18, RAD51AP1, RANBP1, RFC4, RFC5, RMI1, RPA3, RPL22L1, RPS4Y1, RRM2, SCG5, SEMA3A, SERPINA1, SERPINE2, SGO1, SGO2, SHCBP1, SKA1, SLC20A1, SLC29A1, SLC2A3, SLC43A3, SLC6A6, SLC8A1, SMC2, SNRPA1, SNRPD1, SPAG5, SPANXB1, SPOCK1, SRGN, STAMBPL1, STEAP1, SULF2, TDP1, TGM2, THY1, TIAM1, TIMELESS, TIPIN, TLR4, TMEM156, TMPRSS11E, TNIP3, TTK, TUBA1B, UBE2T, USP9Y, UTP15, UTY, VCAN, VEPH1, WDHD1, WDR74, WDR76, XDH, XRCC2, ZFY, ZNF518B, ZNF558, ZWILCH, ZWINT
Column: Table_4.XLSX-stab4-Symbol_1

Genes (164): ACSF2, ACTG1, ACTN4, ADAM22, ADM, AKT3, ALKBH6, APBB1, APOE, ARAP1, ARHGAP24, ATF3, ATF7IP2, ATL1, BAD, BBS1, BCHE, C19orf33, CADPS2, CAPN1, CAPN12, CARD8, CCDC80, CCN6, CDH10, CEBPG, CFI, CFLAR, CNTNAP4, COL5A2, CPE, CTSF, CYBRD1, CYP2U1, CYTH2, DAB2IP, DBNDD2, DHRS3, DKK1, DMAC2, DMKN, DNAAF11, DNAJB12, EDN1, EFEMP1, EPHA3, ERBB3, FAP, FBXO25, FGD4, FKBP1B, FXYD3, GABARAPL1, GADD45A, GADD45B, GBP1, GCA, GLT8D2, GYS1, H1-0, HACD2, HES1, HINFP, HOOK1, HOXA5, HSPB1, IFFO2, IFT46, IKZF2, IL18, IL2RG, ING4, IP6K2, ITPKC, JUP, KCTD11, KIAA0513, KLC3, KRT17, KRT81, KRT86, LAMA1, LCP1, LIMCH1, LOX, LRP11, LRRK2, MAGED1, MATN2, MBD3, MCAM, MED17, MSRB3, NADSYN1, NAPA, NAT1, NOSTRIN, NRCAM, NUCB1, PARD6G, PDE10A, PLEKHA1, PM20D2, POGLUT3, PPP4R3C, PROS1, PTPN20, RBM42, RDX, RNF103, RNF152, RNF217, ROBO1, RPL13A, SELENOW, SERPINH1, SERTAD1, SGK1, SLC16A4, SLC38A5, SLC44A5, SLFN11, SLITRK1, SNCG, SORT1, STX5, SYBU, TAF7, TAGLN, TBCB, TCP11L2, TMC4, TMEM138, TMEM25, TMT1A, TOP6BL, TRAM1, TRIM28, TRIML2, UBE2E2, UBL3, VGLL3, YIF1B, ZNF17, ZNF28, ZNF285, ZNF350, ZNF419, ZNF420, ZNF431, ZNF461, ZNF493, ZNF506, ZNF559, ZNF571, ZNF585A, ZNF585B, ZNF615, ZNF655, ZNF708, ZNF714, ZNF738, ZNF823, ZNF875
Column: Table_3.XLSX-stab3-Symbol
Caption: and BEC20W but high expression at BEC40W and BEC60W. These genes are listed in **Supplementary Table 3**  List of genes in LLHH and HHLL categories  Click here for additional data file

Genes (169): ABCA10, ABCC3, ABLIM1, ABLIM3, ACSL5, ADAM19, ADAMTS9, ADGRF1, ADGRG1, AIMP2, AKR1B1, ALDH3A1, AMN1, ANO1, ANTXR2, ANXA10, ANXA6, AOX1, ARHGAP18, ARHGAP32, ARHGDIB, ARL4C, ATP2B1, BDKRB2, C1GALT1, CA12, CALB1, CBX5, CCND1, CDC25B, CDC7, CLCA2, COL16A1, COL5A1, COTL1, CXCL8, DARS2, DAZ1, DAZ2, DAZ3, DAZ4, DCBLD2, DDX3Y, DHRS2, DHRS9, DOCK10, DPYSL3, DTL, DUSP6, E2F7, EIF1AY, EPB41L2, EVI2A, EVI2B, EXOSC8, FEZ1, FGFBP1, FGFR1, FOXM1, FSCN1, FSIP2, FST, FUT8, GALC, GDA, GFPT2, GINS2, GJB2, GNG2, GPR176, GRB10, GSDMB, H2AC14, H2AC16, H2AC7, HDAC9, HMGA2, HMGB1, HTR7, IL1B, IL7R, ITGA2, KCNJ15, LARS1, LETM2, LPXN, LY6K, MACF1, MAP1B, MGLL, MICAL2, MIOS, MMP1, MYEOV, MYLK, NAA11, NAMPT, NAV3, NCAPD3, NCEH1, NFE2L3, NLRP3, NRP1, NRP2, OAS2, PDE4D, PHLDA1, PLAT, PLAU, PLCE1, PMS2, PODXL, POSTN, PPP2R2C, PRIM1, PRIM2, PRMT3, PSMD2, PTX3, RAB31, RAD18, RANBP1, RFC4, RFC5, RNF216, RPA3, RPS4Y1, RPS6KA2, SCG5, SEMA3A, SEMA5A, SERPINA1, SERPINB4, SERPINE2, SH3KBP1, SLC20A1, SLC29A1, SLC2A3, SLC6A6, SLC8A1, SLFN5, SPOCK1, SPTLC3, SRGN, STAMBPL1, STEAP1, SULF2, TGFBR2, TGM2, THBS1, THY1, TIAM1, TLR4, TMEM156, TNIP3, TSC22D1, TTC8, UHRF1, USP9Y, UTY, VCAN, VEGFA, VEPH1, WDHD1, XAF1, XDH, ZEB1, ZFY, ZNF462
Column: Table_3.XLSX-stab3-Symbol_1
Caption: and BEC20W but high expression at BEC40W and BEC60W. These genes are listed in **Supplementary Table 3**  List of genes in LLHH and HHLL categories  Click here for additional data file

Genes (85): ANGPTL4, ARHGAP11A, ATAD2, B3GAT3, B9D1, BLM, BRCA1, BRCA2, BSCL2, BUB1B, CDC45, CDCA7, CENPF, CLSPN, COCH, COMMD4, CXCL8, DAPK1, DNAJC12, EML3, ENO2, EPHA3, EPN2, ESCO2, FAM111B, GINS1, GJA1, GNG3, GRAPL, H2AC12, HELLS, KIF15, KIF23, KIF2C, KRT1, KRT2, KRT3, KRT4, KRT71, KRT72, KRT73, KRT74, KRT75, KRT76, KRT77, KRT78, KRT79, LMNB1, MAPK7, MCM10, MCM3, MCM5, MCM7, MFAP4, MKI67, NCAPG, NCAPG2, NCAPH, NDC80, NXF1, PBK, POLA2, POTEF, PRKAA2, RACGAP1, RAD51AP1, RNF112, ROM1, RRM2, SLC47A1, SLFN11, SNX10, TAF6L, TMEM179B, TMEM223, TOP2A, TTC9C, TTK, TUT1, UBE2E2, WDR74, WDR76, ZBTB3, ZNF85, ZWINT
Column: Table_6.XLSX-stab6-Symbol
Caption: twofold or more from BEC0W to BEC20W (Supplementary Table 5) and BEC40W to BEC60W (**Supplementary Table 6**)  List of genes up/down two fold or more in BEC60W compared to BEC40W and their log2 Fold Changes  Click here for additional data file

Genes (91): ABHD5, AKR1C1, AKR1C2, AKR1C3, ANGPT1, ASNS, BAG1, BAG3, BMP2, CASTOR2, CBX4, CCDC80, CFB, CITED2, CLDN1, CLIP4, CLK1, CLU, CMKLR2, CPA4, CTH, DDIT3, DDIT4, DNAJA4, DNAJB1, DNAJB4, EIF5, ELF3, ERRFI1, FAM3C, FKBP4, FTL, FYB1, GCLC, GCLM, GLUL, HAL, HBEGF, HMOX1, HSD17B2, HSPA1A, HSPA1B, HSPA6, HSPH1, ID1, ID2, IFRD1, IGFBP3, IL20RB, KRT13, LCN2, LOXL4, MAOA, MAP2, MTUS1, MXD1, NUPR1, OTOA, PCDH1, PLAAT4, POM121C, PPL, PPP1R15A, PPP2R2B, PSAT1, PSCA, S100P, SCEL, SERPINB10, SERPINB2, SERPINB3, SLC1A3, SLC20A2, SLC22A3, SLC7A11, SPANXA1, SPANXA2, SPANXC, SPANXD, SQSTM1, STOM, SYT15, TNFSF10, TPTE2, TRIB1, TRIB3, TSC22D3, TSPYL2, TXNRD1, VAV3, ZFAND2A
Column: Table_6.XLSX-stab6-Symbol_1

Paper: PMC8485939
